Paper: PMC6337289
Gene lists read by software from the paper's tables and supplementary files (Rummagene). Names were converted to human gene symbols, whatever the organism studied; row order is not kept.

Column: ijms-20-00203.nxml--Protein
Caption: for validation by WB and compared with the results obtained by the proteomic analysis (**Table 3**)  Proteomic data of the differentially expressed proteins identified in spermatozoa samples from fertile donors from control and ROS+ groups, selected for validation by Western blotControlNDUFS1PRDX4SOD1TXNRD1TXNRD2
Genes (5): PRDX4, SOD1, TXNRD1, NDUFS1, TXNRD2
